Paper: PMC9245266
Gene lists read by software from the paper's tables and supplementary files (Rummagene). Names were converted to human gene symbols, whatever the organism studied; row order is not kept.

Column: 12920_2022_Article_1257.nxml--MCC
Caption: DEGs were identified as hub genes by six rank methods of Cytoscape Cytohubba (Table **2**)  Top 10 DEGs screened by different rank methods and the result of hub genesHCKC1QCTPM1CD14MYH10RAC2FCER1GLCP1FMODPLS3
Genes (10): MYH10 HCK OGN FCER1G LCP1 FMOD CD14 TPM1 PLS3 C1QC

Column: 12920_2022_Article_1257.nxml--MNC
Genes (10): HCK CD14 C1QC PLS3 LCP1 OGN FCER1G RAC2 MYH10 TPM1

Column: 12920_2022_Article_1257.nxml--Degree
Genes (10): CD14 LCP1 HCK C1QC CDH2 MYH10 RAC2 PLS3 FMOD TPM1

Column: 12920_2022_Article_1257.nxml--EPC
Genes (10): S100A8 MYH10 HCK CD14 LCP1 FCER1G C1QC TPM1 PLS3 RAC2

Column: 12920_2022_Article_1257.nxml--Closeness
Genes (10): HCK C1QC CD33 FCER1G MYH10 RAC2 FMOD CD14 TPM1 LCP1

Column: 12920_2022_Article_1257.nxml--Radiality
Genes (10): TPM1 CD14 S100A8 RAC2 FERMT2 FMOD CD33 C1QC FCER1G HCK

Column: 12920_2022_Article_1257.nxml--Hub_genes
Genes (10): RAC2 PLS3 MYH10 TPM1 FMOD C1QC HCK FCER1G CD14 LCP1
